Paper: PMC7541128
Source: Rummagene, which extracts columns of genes from supplementary tables. Genes are given as human symbols even where the study used another organism, and not in the table's order.

Column: CAM4-9-7018-s007.xlsx-Table_S3-Unnamed_1
Caption: The demographic data of TCGA sarcoma patients are summarized in Table **S1**  Table S1‐S15  Click here for additional data file
Genes (892): CLUL1 MPZL3 TWNK RACK1 GLIS1 KISS1 CIMIP5 SKI EFNB3 TLE3 RPS25 PABPN1 CAPZA2 PLA2G4D RHOQ FAM193A SCN1B TMEM127 SRSF6 SF3B3 KRTDAP IL33 WBP1 MIER2 MAP1A MTERF1 TTC23L CAMKV LDAF1 CDH22 NTNG2 ZNF324B SIM2 ADPRH VPS51 C14orf39 RPL10A FZD10 FZD1 HHEX MAGEA10 PAQR7 KLK11 ARL9 ENTREP2 COPZ2 SLC35E2B NSMF RPL17 FUS HSPB2 PLAAT3 CSAD TBC1D32 SPATS2 PHF21A PIP4K2B FARP1 LRRC8A ERVMER34-1 RPS3A TRMT5 OSBPL10 PAPSS1 SETD7 RTN3 RSL1D1 ROCK1 RUSC2 SPTAN1 ECEL1 INSYN2A TLE1 SNX11 RRAS ALDH5A1 ENTPD1 PABPC1L FUBP1 DEAF1 SQOR CRNN KRT6C EBPL CXXC4 BAIAP2 PRMT1 LNX1 ATAT1 MLN TLR1 SYTL1 RNASE4 ACTR3B TLR3 DNAH1 CA8 DPYSL4 SCX OSMR CBFA2T3 AGFG1 CPSF1 DNMT3A PPP6C CCNDBP1 NEUROD2 SIX4 CAST PRSS22 TRMT61A NET1 CES4A HNRNPC MEGF6 STOML1 NONO ACTG1 SULT4A1 MAPK15 MEN1 SALL2 TIGD1 ARL4D ID1 UBTF LRRC38 BCCIP RAX PTPRU OCA2 FBXO17 RPS7 TP53TG3D PAFAH1B3 LYPD8 WNT5A FAM171A1 GRM4 WHRN RNF207 MRFAP1L1 MGST1 TIAL1 LRRC56 VSTM2B TMEM92 SEMA4F DTWD1 GNG12 TENM4 SPRR3 C17orf100 BLVRB CRABP1 FGF11 ZNF418 CROCC FOXH1 ZNF814 MAEA FIP1L1 COL11A2 ZNF296 TNFRSF25 COL9A3 GPR107 PLSCR1 TMEM216 RPL7 CPNE7 DZIP1 MPPED1 A2M HNRNPA1L2 NFATC4 FCER1G VARS2 FBXL19 ARRDC4 MYL9 TBX18 NOB1 DLX1 RING1 CD46 CASKIN1 SMIM10 DIPK1B TTC39B PLAAT5 CSF3 ELMO3 TNS4 GPRASP2 SMARCB1 KREMEN2 RBMX CALM1 ALDH7A1 RAC3 PPFIA3 RPL5 EPOP SEMA6A NOC3L NOTUM PTK7 KCNG2 MYCN OVOL1 BLMH ZNF667 SLC9A5 AJAP1 PCGF3 GRB7 SETD3 KPTN GPR27 LMOD1 MCTP2 PYGB CA10 DBNDD2 GRID1 CAVIN3 TMEM62 RPS3 SLC25A46 KMT5C SNRNP70 KISS1R REEP5 SRP72 MAGEA4 UGT3A2 SLC7A7 IPO4 KRT14 SURF1 DSTN CHST4 CUBN FGFBP1 RIN3 RTL9 RPS4X CCDC69 NOA1 IFNAR1 HNMT TRIM38 PLEKHO2 UQCRHL UPK2 RPL3 SOST PANK2 PCDHB2 WDR44 LEMD1 RPS18 MKNK1 HNRNPD PLCB1 TMEM278 PRKAA1 ESRP2 ZNF276 TMX4 ZSCAN18 GSN CYB5R4 SMPDL3B MLLT3 FNBP1L MYC C9orf78 H2AB1 SOX8 U2AF2 SPINT2 C16orf96 MMP11 KLHL17 C11orf96 TRPS1 PCYOX1 ZIC2 EIF3E TUSC3 STIMATE PABPN1L PNN ZNF595 HIGD1A LRRFIP2 PRKG1 CACNA1G NFATC2 RPL35A UBE2F SULF1 MAPK12 ITGB3 PNMA3 HNF4G EPHB3 TPP1 PDCD11 KCNN1 HTR6 FGFR3 ERF IRF2BP1 PPP2R2B CUX2 CAB39 KAT2A HOXB7 FNBP4 PRR7 ZNF692 ERICH6 ITM2C SCUBE1 TMCO6 GLIPR2 PPP2R5A DLL3 STX12 TEKT2 IRF4 ZNF521 WDR59 NAP1L1 ARMS2 WDR97 NIPSNAP1 ZNF217 RPL18 RGS16 SPRR2E TMEM231 ZBTB12 PLPP1 GLRX PURG FAAH2 PGGHG BARX2 DISP3 EFCAB8 SAMD11 TMBIM1 HMGN1 LRTM2 E2F5 SH3YL1 MBD2 PEX5 TMEM106A C8orf58 RTKN TGIF2 CNOT3 UBE4B C2CD4C ZNF837 FNDC11 SLC13A5 LHX3 ATP8A2 MAB21L4 PEDS1 ZNF513 RFX3 PTP4A2 BEX3 FAM120AOS RIOK1 CBLC EMC3 ZNF783 PPM1J CDS2 EFNA1 TMEM176A BEND3 XXYLT1 COQ10B KLK7 UTP14A C6orf163 C14orf93 EN2 B3GALT4 AK3 TRAM1L1 EXOC1 MORN4 TNS1 SLC51B CBARP DLX2 POU4F2 ZNF721 ESPN VPS37B PNPLA5 MED24 ILF3 ZNF74 ATL3 STIM1 SMARCA1 BEST4 NPM1 IL17C LDB1 BPHL TMEM177 ADGRA3 RSPH4A BCL7B SHISA2 NAMPT AHCY BAIAP2L1 CPT1C FAAH MKKS F12 GDE1 NIBAN1 EIF4B AJUBA FAAP100 PELO RIPPLY2 MOB4 EFNA2 LY96 SAR1B KCNIP1 CLDN7 TARBP1 C1S SH2D3A SLC26A1 HS1BP3 RPL7A NPAS3 ANKRD35 ATG3 BCL11A ZSCAN1 C19orf33 STOM RNF13 ZNF785 STK17A TDRP TMEM176B JUP CUL7 ZEB2 GTF2H4 SLC25A6 RTL10 GRIN3B KLK10 LIF RAET1L CYP20A1 AGAP4 NOG DUSP2 TOP1MT GYG1 RPL22L1 BCAP29 IQANK1 H2AZ2 EEIG2 LAMA4 COX6B2 ZIC5 RPS5 JARID2 ARC DLG4 GNA11 FBXL2 BNIP2 CCNL2 P2RY6 FBL MACROH2A2 PATZ1 CA11 CBX2 SEC14L6 RPL13A TRAF4 HNRNPDL AKIP1 RPL22 RAP1A FUZ NEURL1 RIPK4 TGIF2-RAB5IF KRT16 KLK5 PLPPR1 MAX ASTL FGFRL1 YTHDC1 DTNA LUC7L ANKRD65 MARCKSL1 ACIN1 RPL23 MTG1 PLEKHB2 TMEM140 LRRN2 TBX1 EEF2 NKX3-2 HDAC6 FOXD1 CCPG1 ITGA1 WDR7 NPM3 SLC19A1 MTERF4 PLAAT1 CMTM8 SRGAP3 RRP12 SPRR2A APOBEC3C CCDC57 GALNT14 PROK2 CAPN12 PRSS51 ELFN2 PNMA8A TP53AIP1 LRFN1 ZC3HAV1 TRO PRAME ADAMTS13 CGAS LGSN FAM117B SIX1 PDZD4 BLVRA SYNM CIB1 ITGA7 ZNF608 GFRA2 ALDH3B1 SCFD2 CPLX1 USP46 NXPH4 SEMA4G CIRBP GBP2 WIF1 C1R RHBDD1 TCTA TXNRD3 CRAMP1 CEP135 KCNC3 PSMD1 KIF26A NLE1 CYS1 ALOX12B BMP4 KRT6A CCBE1 CDK3 GRHL3 FAM227A AFMID ERC2 PRKAR1B LARGE2 LRIG2 ZBTB22 SLC34A2 OPLAH FGF3 GNAQ TUBGCP6 LGR6 APEX1 SELENOV RIMBP2 RCN2 CALCOCO2 TEX22 CD58 ALKBH2 CAP1 RNPEPL1 C8orf89 BAG2 ARHGDIB MEX3A CSNK1G2 EEF1A1 EDN2 POLR2B DHRS3 MSRB1 SYNE4 ZFHX4 KLHL35 BARX1 RBPMS TENT4B C17orf107 CHTF18 PIK3C2B DUSP3 SNRPE PCGF2 CIMIP2C TMEM254 TOR1B SMIM12 EFNA3 ZNF512B NELFA PRKCZ C6orf118 SLC25A22 MEGF11 TSNAXIP1 GSKIP CADM1 VAMP3 THNSL1 C20orf96 ANG SNX32 OSR1 NEK3 GNL3 ADGRL1 MZF1 RPL15 ZNF581 NTF4 SDK2 YWHAH FEV IMPDH2 HNRNPA0 RPUSD4 PGAP2 IL36R RALGDS ODAD1 DKKL1 CDC42EP5 RPL31 HNRNPA1 SP140L LRRFIP1 TGFB2 TP53 KDM5B FGF7 SMO IGSF9 SLC29A4 PYROXD1 PLEKHN1 LRRC8C SERTAD4 IRX5 KDM4A ANKRD16 REST RNF212 DHX34 CCNB1IP1 CD47 ZNF485 OSTM1 CDC50B RGL2 BEX2 DPH3 SLC22A17 KHDRBS1 UPF3A RTN4R SACK1H IFT140 PSTK TMED5 LMX1B SMIM10L2B BAG1 RDH5 ZNF467 NSUN6 KCNS1 KIF12 ZDHHC11B FOXJ1 IP6K2 ATP7B TIGD2 SPIN2A SKIDA1 HTR2A APBA2 ZNF821 ATP6V1E1 KDF1 ANXA4 ZCCHC3 SPRR1B NYAP1 PRMT2IP COL23A1 NUFIP1 AIDA CCDC120 CPAMD8 AASDH ZNF202 RPS17 MEOX2 NAAA CHURC1 MBNL1 ICA1 ALDH1B1 SMARCD3 GFY GPR173 GON7 TMEM102 SLC25A15 INAFM2 DEGS1 ZNF606 PLCG1 SBDS ABCB6 RARG CRHR1 CBX4 ISL2 DHODH C1orf54 CCDC106 GOLGA8A RBM4 EML1 PDYN STK33 ACTB SLURP1 ABITRAM ISYNA1 CSMD2 LENG9 SRCIN1 IRX3 NEFH S100A7 RIIAD1 CFL2 MED28 TMEM132A SYNGAP1 UBE2O CHST8 ATXN7L2 RASL11B NPAS1 CSRP1 TRAP1 SRRT DRC11 RPS8 SFPQ AP1G2 ZNF135 BCL2 SOX9 HSD17B8 MTA3 PRR3 ACADS ME1 FES CNMD ZNF497 PBX2 RPS2 GARIN5A TBX5 RPS6 PHF21B EPAS1 MTA1 SDR39U1 ID3 EFNA4 NUAK1 SGK3 KRTCAP3 ZNF496 TRIM28 CCDC102A PRSS21 PAICS KRT6B RBPJL KRT85 HPDL ACER3 FAM184B B4GALNT4 VCPIP1 ARHGEF5 GRB2 ZNF280C MARVELD3 DCAF4 HOOK1 GPR137C PDP2 RPL4 NUDT11 MARCHF2 HTATIP2 IGFL1 FKBP10 ARHGAP42 PIM3 SIGLEC9 SORCS2 CYP2C8 NFXL1 MIB2 SPRR1A ACY3 PPAT BACH2 DRD4 ZNF33B MAFB HES2 CCDC187 MST1 TH NFE2L2 PNMA6A TCF3 RPS23 YBX2 TMEM59L PTRHD1 DNAH14 SYCE1 RAB5C GRAMD1C ZP3 TMEM98

Column: CAM4-9-7018-s007.xlsx-Table_S4-Unnamed_1
Caption: The demographic data of TCGA sarcoma patients are summarized in Table **S1**  Table S1‐S15  Click here for additional data file
Genes (936): CAPG FAM13B RTCB SSR3 COA4 GMPPA EFHD2 AUNIP HRAS RAC1 RNF19A COA6 ZNF510 KIFC3 ZDHHC24 BAK1 METTL26 CSNK2B ABHD16A NUDT22 POLK ZFAND2A LMO4 GEMIN7 CDKN1B LYPLA2 YIF1A MED8 VAC14 DPP9 CHCHD2 EMG1 PSMD2 RARS1 FAM174C ZNF524 ERBIN EDF1 MISFA COTL1 STAT5B THOP1 BORCS8 EEF1E1 MRPL11 NANS RPL27A RPL32 PEX16 JPT1 CAMTA1 H2AC4 INTS11 RGS3 TMEM120A TATDN2 ADRM1 CHCHD1 DTYMK NAT9 PYCR3 PSMB5 GTF3A EIF3I RPS9 RBX1 DPP8 UFD1 ADSL SPHK1 ATP6V0B ISY1 REV1 RNF149 APOBR NDUFS8 PSMC5 RPL39 CDS2 SMCHD1 TAF1 BABAM1 SERTAD1 UXT UBR1 RNF181 MRPL21 MRPL40 RBBP6 YKT6 SCLY NR2C2 POLR2G PFDN2 RPL31 RPS16 PPP4C TMEM184B KLF16 SEMA7A ACTG1 PES1 MOV10 RPSA ATP5F1D GAGE2A H2AC21 NDUFC2 SLC1A5 FBXL15 TRMU ENO1 CKS2 COX19 TALDO1 MCTS1 EFTUD2 MAGEB16 PANX2 KRT10 MDH2 MTFP1 ZNF181 TMEM126A PDLIM2 SEC61G CIB1 ID1 OSTC THOC7 RPL12 MED19 SZRD1 UBALD2 CWC15 REP15 BRAT1 SLC35B1 MYLIP MRPL41 PNP ROMO1 NDUFS5 POLR2L SLIRP PYCARD MRGBP TPST2 KDM1A ZBTB17 RPL23 MEGF9 NKTR VIP EPC2 YRDC TMEM160 AKR1B1 HNRNPCL1 H4C1 GALK1 ZC3H7A LMBRD2 ZNF407 NDUFB11 DMAP1 POP5 ATP5MJ THAP3 NBL1 PPIH FBXL7 HERC1 DRAP1 BUD31 NIT2 GLRX2 CEP68 POLR2H TIMM8B RCE1 ADGRE1 CMTM7 LSM10 NOP16 SLC25A25 MCRIP1 BRMS1 RP9 TSPAN17 LCE3D MPND XTBD1 NFKBIB ADK GPATCH3 STX10 AK2 YIF1B SRPRB KMT2C CPLANE1 FAU BOLA3 MIIP GADD45GIP1 TXNRD3 LYPD8 EXOSC4 CLIC1 RPS7 ANAPC11 FUOM GLA PPP1R7 SLC52A2 YJU2 STARD3 GNL2 HOMER3 ZNF397 SNRPG COX4I1 PUM2 PUSL1 TNIP3 RPL14 NME1 IFI30 TBC1D22A ABL2 CASP8AP2 ATP5MC1 SNU13 RPL35A FBXO6 EIF1AD OGFR COMMD7 CFAP45 CUTA RPS18 NHP2 TXN2 HDX FTL TNFRSF12A RPS8 TMEM222 VPS4A WDR48 CHCHD5 PDAP1 RPL23A ZFAND2B RRP1 SSBP1 GPN1 MAP2K3 NDUFAF8 COX8A JAGN1 UQCR10 DBNL SCAI SCAPER RPS19BP1 CDC42EP1 C1QBP COPE KANK2 RNF220 YARS1 RPS29 TIMM9 RPP40 RUVBL2 NOP2 IPO4 ZNF641 NDUFB2 FAM89B SH2D5 B4GALT7 EBP PHF12 MRPL12 SNRPA1 SMAGP ZDHHC18 MAD2L2 TOM1 PSMA3 LRRC37A2 LGALS1 NOL7 TMEM161A WDR18 PFDN6 NEDD8 EIF3M VARS1 UBE2S FIBP CYB561D2 CFL1 NDUFV1 NCBP2AS2 REEP4 MRPL15 TMEM86B CLASP1 STARD9 SLC22A25 ARMC6 TDP2 SEC61A1 MFSD12 TMEM223 YIPF1 TAF13 DNTTIP2 MZT2B MTMR12 SRA1 HTR1F AGAP3 RPS28 TP53RK YTHDF2 HSPBP1 NUDC UQCRH RPS5 SPANXB1 NDUFA1 USE1 LAMTOR4 KIAA0930 SIL1 DHX37 BCL2L12 NDUFAF2 TAGLN2 WDR46 FARSB CCDC134 LAMTOR2 TTC4 PAEP LMNA CIAO2B LSM4 C1orf50 REX1BD FXYD5 MAGOH QPCTL S100A6 PIAS1 RPL30 RPL38 EIF4EBP1 RPL18A LCE2A GPX1 C19orf53 RPL13 UBE2M TYMP RBM8A KLF11 RPLP2 PGLS OBP2A ATOX1 MAD1L1 RPN1 H1-5 PSMC3 PIK3R2 POLE4 TM4SF19 PSMB7 RPS3 WDR83OS ATP5MF TAF12 GPHRA DVL1 DNAJB11 ELOVL1 HDHD2 SSNA1 TEX101 FASTK MIX23 EIF3D INTS1 CCNQ ARL4C DTX2 MECR TFPT STX4 FAM8A1 SMIM29 EBNA1BP2 EXOSC1 SYNJ1 REXO4 NNMT TRAPPC2L SAMM50 TGFB1 ZPR1 DRG1 TSTD2 MYDGF UTP14A GRPEL1 ARL2 MAP2K2 SIRT6 PPIA TRABD VOPP1 CTU2 H2AC20 TNIP2 TXN TRNAU1AP STYXL1 AUP1 MRPS15 ZNF787 PSMA1 ATAD3B TMSB10 CCL13 GRWD1 ARHGDIA MRM2 AP4B1 IFT27 FPGS GAGE1 HM13 NIP7 MRPL52 PBDC1 CAPZB SDHB LILRA6 GPAT4 S100A4 GFUS NELFE UBE2F RPS13 ATP13A1 ZNF548 TRIM23 ARL17A PRELID1 KANSL1L DCAF4 SOS2 NUDT8 GFER PFDN4 PARL ATP5IF1 SLC25A6 CTDNEP1 COX5B RRP7A PADI6 OSGIN1 UROS GEMIN6 PSMA5 BAX SNRPA HS3ST3A1 PARK7 DOHH RAB13 B3GALT6 FBL RPLP0 EIF5A MVB12A BID SERP1 TMA7 LSM2 CCM2 C1orf174 EIF2B3 VEGFC SCAMP3 RPRD1A NAA10 SDHAF2 DOP1A YDJC AP5Z1 NDUFA11 ZHX1-C8orf76 PSMG3 CLPP PSMB3 UBXN1 ATP5F1E RPL8 SH3BGRL3 CISD3 PSMA2 PPP1R14B PSMB6 ZNF337 TUBGCP2 DYNLL1 SNRPD3 ZNF593 DAZAP1 ARHGAP22 SELENOH TREM2 SSR2 ANKRD39 NOC2L MRPL20 EEF1G PSMD3 LSM7 STX5 PRPF31 C1orf122 SSBP2 SEC61B DMXL1 GUK1 EIF6 H3C14 MAGEB6 CCP110 TTC33 MYL12B NQO2 CTSB CPNE7 RPL35 PSMD13 KIAA2013 NUDT1 BRI3 CATSPER1 SHB ZNF461 ATOSA MVD H1-4 PRPF19 ARID4A PPP1CA APRT CPTP ECE2 PARP12 TMEM258 POLR1H UBA52 MICOS13 WDR74 RNF113A GTF2E2 SLC38A5 SNRPE OAZ1 RPS2 RABAC1 RALA MRPS7 MRPL55 PAXX MICOS10 SLC35E4 ARPC1B ZNF211 BIRC5 DENND6A BANF1 ZNRD2 CLTA NOSIP NOC4L RNF17 CYBA EVA1B OTUB1 HSPE1 PSME2 AP1S1 PINX1 UQCC3 UCK2 SEC13 FAM50A MMP24OS SLC61A1 EIF2B5 FOLR3 ZNF511 TSSC4 SART1 AIM2 RPL36AL C1orf159 BNIP1 RPP30 TIMM23 HMGCL ROCK1 DPP3 MRPS12 CRELD2 RPL11 MRPS2 ZNF304 ARPC3 PET100 ELOC PSMD4 MED27 RPL5 BOLA2B TMEM208 UBE2L3 RPL24 SAC3D1 MRPS34 WNT5B GPX4 RER1 LYRM4 MPV17L2 ETFB TIMM10 CKLF COA8 SLC66A1 POLR3H NUDT18 SCAND1 RNH1 AURKAIP1 G6PC3 TTBK2 SLAMF8 UBE2J2 CLN3 RTRAF COMMD5 TIMM13 DYNLRB1 NDUFA6 TXNDC17 SNRPC GCAT TWF2 ACAD11 RPL36A R3HDM4 ITPA CHMP6 PHF2 RANGAP1 KDELR2 RPL36 ERI3 PSMB1 ASCC2 UQCC5 SPIN1 HBA2 TOMM40 POLD2 MORN2 RPS6KB2 RPL7A LENG1 PSMD14 FASTKD4 RPS20 BUD23 PTS BARD1 MRPS5 GATD3 NDUFB7 NOP10 SND1 EXOSC5 RPS21 MRPL17 BCAP31 MME DUS1L MSC ANPEP PSMB2 MVP TMX2 IMP4 AGTRAP EIF4E2 MTLN SNRPD2 ASPSCR1 RGS19 AKR1A1 PTDSS2 RHOC LCE3A ALKBH7 LRRC15 RNF25 CDC20 RANBP1 ATP5ME EBPL SLC25A22 COMTD1 TMEM134 SRM TTLL12 TSLIG1 PTRH2 PLEKHN1 PUS1 ZC3HC1 PPIF SNF8 CCDC124 COASY POLR2J CREBBP RHOG CHMP2A UBXN6 RPL28 CENPS FARS2 KARS1 GPR39 ECHS1 RABGGTA PTGES2 UBTD1 NT5C RPS17 NME2 TMX4 AKT1S1 CTU1 PEX14 TIMM50 RPL22 ZNHIT1 IFITM10 DDX49 ARPC4 SSU72 SLX9 TMEM219 CDK5 FAM167A MRPL47 FADD NCLN GSTP1 SREK1 AKR1C1 LAMTOR1 TMEM234 ZNF532 RNF7 TMEM60 DPAGT1 EEF1B2 SLC25A33 TEDC1 TMEM50A RPS10 MRPL37 ZSCAN29 PPP1R35 ACOX2 LSM8 PTGFRN PWWP2B MBOAT1 CTSD RPS25 RPL18 NIPBL RFXANK LSM6 SLC39A3 RPS19 TRAPPC3 FHOD1 IMPDH1 MTA2 ALG3 COPRS LPXN STK32C RPS6KA4 MCAT UQCRQ NUTF2 EIF3B SEM1 POP7 TMEM39B JOSD2 MRPL54 TAF10 RPL19 RPP21 RPL27 GSTO1 SNX8 MRPL23 UBAC2 PLEKHM2 ATP6V1F ATP5MG S100A11 ZNF619 INTS15 ANKRA2 MORC1 B3GAT3 TOMM22 PIK3C2B CCDC137 ATAD3A GNB1L TOR1AIP1 COX16 STMP1 PJA2 SCO2 SDF2L1 AP2S1 RPS24 H2AC16 KRT3 TPRA1 ASL B4GALT2 SFXN4 RABL6 DDX56 MRPL27 UBL5 UFSP1 CASP4 RPL37A ATP5PD PYURF SMIM19 DNAJC7 PRDX1 RRP12 LRRC59 COPS9 SLC25A39 CEP44 GNB2 H2AX PPM1G NFKBIE HSCB NEURL1B PSMA4 RCN3 ZNF347 ATP5MK EPN1 TRIR TSPO PITHD1 H1-2 AGAP5 MAPKAPK2 ZHX2 LAPTM5 RPS14 GAS2L1 RCC1 ATP6V0E1 POMGNT1 NMB GAR1 CORO1B SMKR1 MAGEB1 TMEM119 CD68 MRTO4 HMBS ZDHHC16 UTP18 RIN1 ISOC2 ANXA2 FAAP20 RNPEPL1 SLCO1B3 EMP3 SLC22A14 RAN MS4A3 NDUFA2 PARVB DPH2 PSMA7 ZNF660 ARPC5L LAMTOR5 OXLD1

Column: CAM4-9-7018-s007.xlsx-Table_S5-Unnamed_1
Caption: The demographic data of TCGA sarcoma patients are summarized in Table **S1**  Table S1‐S15  Click here for additional data file
Genes (687): ZNF496 REEP5 TAF4B ZMYM3 EIF4G1 GINS4 DOCK7 AKAP8 TMEM201 RNF123 SLC7A1 SMC3 DENR HNRNPU DHX36 COQ10B BAZ1B CARD6 CCDC18 ARLN ZFYVE9 SRSF7 RAB4B NBN UHRF1 NOLC1 PABPC1 TRRAP ATXN2L ZC3HAV1L ORC1 FNBP4 PAXIP1 POLR3G MLLT10 CEP55 BRD2 RRM2 ILF3 VIRMA RENBP ZBED4 REXO1 ANKLE2 AKIRIN1 HMGCS1 CIP2A PRR11 RBM28 SEC24C TXNDC5 GTF2H5 POMK ZFP69B NOL9 GMEB1 ZWINT PDGFD NCOR2 MARK2 MTDH ZNF410 LRP8 AUNIP TCF20 FUBP1 BIRC6 MCCC1 U2AF2 IARS1 NBPF20 MYC GTF3C6 MAP1LC3B ZNF318 DAP3 HNRNPH3 TRA2B RP1 HNRNPA2B1 CPSF1 SMG1 MSH6 SP2 SMOC2 DCAF1 TMEM69 ZDHHC6 ZNF143 ECH1 NSMAF NDST4 RCC2 CDCA8 GYPC DDX46 FBXW8 VPS18 IGFBP4 WDR3 HIGD2A PYCARD DGCR8 LMNB2 NDUFB5 ESPL1 SEMA6B POP1 SZT2 DOLK PRPF38B FOXJ3 FNBP1L NHEJ1 GASK1B PABPC4 PRP4K DHCR24 SLC25A26 YEATS2 PGAM5 VKORC1 NAA25 BCAR3 TAF6 ODC1 COX4I2 PTPN23 UBAP2 KDM5C TBX3 POLE NOP14 CEBPZ KIF18B STK35 SRSF4 CERS2 BLVRB DCAF13 DHX15 RNF214 ZNF335 FANCA GTPBP3 UCHL3 PIAS3 SRRT DOT1L GPHN SELENOI CCNL2 TOP3B CCDC15 ASPH ACTL6A TMEM176A KPNA6 NPC2 BMAL2 ARPC4 METTL3 DHRS12 MACIR DDX11 PRDM10 UNG MDC1 CDC42SE1 SERP2 TFAP4 MTFR1 FAM229B RTL6 NCAPD2 AGO3 CCDC86 RFC5 ATP6V0E1 DMTF1 CSTF3 COX4I1 DHX34 SELENOW GNPNAT1 FOXK1 TPM3 AWAT2 H2AJ MAGEA8 SRSF1 NHSL3 TMEM176B PRDM15 ECSCR DNAJC11 CHD2 MGST2 EXOSC2 TARS2 PLEKHO2 SDSL ARID1A SEMA7A SIL1 GTF2I NUP98 CLCN2 GTF3C2 XPO1 DDX17 IQGAP3 MTOR DHRSX IPO13 RRS1 HNMT ATP5PO KIF15 EDRF1 IL10RB KNTC1 RBM41 FOXM1 KDM4A ADAM17 UBQLN4 FAM161A HP1BP3 ZNF747 HGS CDC20 GTSE1 TGS1 ACER3 GPATCH8 ITPR3 DNAJC15 SCART1 PUM1 CCDC47 GBF1 NRDC KIAA0319L PRSS3 PUS7 HEATR6 FBXO11 COMMD6 PPP1R8 TMED3 TUSC2 NUP153 CDK13 UBE2B TMEM37 CLGN MAPK6 XRN2 LSG1 DIAPH1 RAD54L CBARP PNKD DNAAF5 LEPROTL1 MDN1 NDC1 EXOSC10 ANKRD36B OPN3 KIF20B SURF1 CSPP1 DDX39B ZNF664 XPA MRPL54 YRDC TBC1D14 SUGP2 RPAP2 SRPK1 CTSO TMEM115 MTBP CHAC2 EYA3 NDUFV2 ZSCAN20 SLC35E2B MCM10 SNRNP40 RCC1 ARL6IP6 MED13L FBXO45 TSNARE1 QTRT2 KHDC4 ARHGAP22 YTHDF2 ZNF384 CNOT3 CCDC152 S100PBP TEX264 PSMA2 POMGNT1 FES PHACTR4 CSNK1E GPBP1L1 POM121 SPEN NUCB1 ARRDC4 UBE2V1 KLHL17 TNPO3 SLC5A6 MTIF3 HNRNPC LCOR RUBCN MTA1 FCGRT CHERP RNASET2 MTMR4 BEND3 ZNF251 CDK11B RAD52 ZNF26 WASF2 TARBP1 KDM2A IL13RA2 CDCA3 BRPF1 EXO1 ITGA10 PPRC1 AXIN1 RNF220 SLC26A6 NDUFA8 HNRNPD SRRM1 GABARAP POLD1 SMARCC1 MCM5 TAF5 ENTREP3 SREBF2 SPSB3 PLCG1 PLGLB2 TOP1 SRSF11 CENPI ZDHHC18 HIVEP3 MR1 NBPF19 EP400 PDCD11 C1QTNF6 DNMT1 PHF13 HOXD8 WAPL NCAPH TDRKH SCRIB ZRANB1 GNG11 SART3 CDIPT NBPF9 PHRF1 PPIC GCLM AGAP6 ASXL1 PACRGL RNF40 WDR43 ZC3H7B RGPD1 TTLL12 HECW1 ATP5PF DOCK4 CAPN2 YLPM1 SERPING1 RTEL1 COPZ2 NINJ1 GET4 PRRC2B PRKCA RAB35 ATP6AP2 PSMG2 FGF5 SSRP1 CCNK SUN1 CCAR1 NSMCE1 UBAP2L CTPS1 PNN TCF3 TASOR2 CRYBG1 PDE7A RBBP4 PRADC1 PIP5K1A PSMD2 SLC61A1 SERPINB6 HNRNPK ELOVL1 MAN2A2 RFWD3 TAGLN3 CPSF7 NCAPD3 MRPL57 TRAP1 STIL ITGA9 DVL1 CYB5D2 YBX1 CEP85 HNRNPM ZNF688 NDUFV3 CD81 CYP51A1 CLSPN ILF2 BACC1 CLTB POLG2 TXLNA GRPR HNRNPH1 BSDC1 ABHD14A IPO7 DNA2 EIF3A PIGBOS1 PFDN1 PEX11G USP24 SMC4 IFNAR1 NDUFA2 ORAI3 TWNK PRAF2 ANKRD11 MCM4 STAU2 TRPA1 TRAF7 RBM25 SERPINF1 RNF135 FOXK2 DPH2 LRPPRC TBCCD1 ZMYM4 NFE2L3 LMO2 AZIN1 CHCHD3 PSMC1 UBE2F FASN MGME1 CENPF AGO2 SF3A1 TRIT1 CHD7 TPX2 MSH2 DDX55 GCN1 HNRNPR DHX9 CLSTN1 ATRIP XYLB DENND4B SDF2 B3GNT8 EDC4 UBR5 SLC23A3 ZNRF3 CCNH CLN5 POU5F1B DNAJC9 TMEM219 ACIN1 SERF2 ID1 FAM193A PARP1 ZNF687 NAA60 NBDY UBE2O ZMYM1 GON4L ATP6V1E1 ZDHHC8 EP300 PTPN14 DFFB DHX37 THRAP3 PTTG1IP YARS1 FAF1 CHD8 ARFGEF1 GNL2 HELLS KTN1 AIRIM USP48 GNL3L KIF1B CLK2 TAF2 MCM8 COA3 BST1 PYURF PLEC EIF3C OTUD7B TNFSF12 PKN2 ZC3H14 EIF4H CDCA4 LENG8 PRKDC HEATR1 EIF4A1 DPF3 LRRC40 H1-0 IQCC MED7 DFFA HLA-E NSUN4 SRRM2 UBE4B RAN MKI67 LRRC41 CAD PMAIP1 ERCC5 ERBB4 HMGA1 CHMP2A PRMT5 DYNLRB1 TONSL U2SURP GGH SFPQ SERBP1 SETDB1 UBIAD1 GPATCH4 NAGLU TAF15 TUBA1B ITM2B DHX16 SRSF9 NUP205 GTF2H4 MEMO1 ABHD14B CEP128 FBXL18 DDX21 NADK KPNB1 INSYN2B C3orf52 POLR3A PDXP TXNDC15 XRCC2 SRP14 ZNF710 LZIC HCST DSCAM TTC4 SRSF10 BCL2L2-PABPN1 IRAK2 ADI1 RAD54B INCENP SLX4 NDUFC2 ANP32E LARP1 SMURF1 RILP CHD1L BRD4 KHSRP STX1A KIF2C NASP MGAT2 CTCF STPG1 LY6G5B ZNF326 B3GALT4 NUDT18 MAST2 RWDD1 NOP2 MMS19 SLTM NONO KIAA1549L RLF KDM1A JMJD8 MICAL2 UBXN7 UBR4 POM121C MRPL9 WDHD1 TMPO NSD2 PIGO PLD3 GATAD2A USP13 LRCH4 TCERG1 MTLN MTRES1 USP1 NOC3L BDH2 OSGIN2 PEX10 MCM7 ARMC1 DKC1 HCFC1 RBM33 CKAP5 SLC7A6OS CST3 INTS3 SF3A3

Column: CAM4-9-7018-s007.xlsx-Table_S6-Unnamed_1
Caption: The demographic data of TCGA sarcoma patients are summarized in Table **S1**  Table S1‐S15  Click here for additional data file
Genes (1023): MRPL21 HGS PLEKHJ1 THAP3 ZNF580 PRADC1 UXT POLR2I GEMIN7 IMPDH2 SHISA5 VKORC1 UROD IRF3 SNF8 GCAT PFDN5 ARL2 LYRM4 ELP6 RPL23A PCYT2 GNG13 C12orf57 REV1 DNAJC11 PIP5K1A ENTPD8 PRDX5 SMG8 MRPL23 TALDO1 SPIN1 MROH6 PMF1-BGLAP CDK13 PINX1 ST6GALNAC4 MZT2B HBA1 RBX1 XAB2 NDUFAB1 NDUFS6 LYL1 TMEM121 CHLSN RPS3A ST6GALNAC6 KCNT1 CKLF SLC25A38 WDR24 SNRNP35 RTN4IP1 INO80B LKAAEAR1 RPL28 SARS2 GSDMD TPRA1 DDX39B ATG7 SLC25A26 PALB2 RPL35 RPS27 PPDPF C19orf81 ZRANB1 NAGLU C1orf50 SLC25A11 PGLS TOMM7 SEC24C PRPF31 WDR83OS TWF2 PBDC1 UQCC3 DGUOK RPS24 NUTM1 FLYWCH2 PTOV1 CRIP1 HSD17B8 TMEM238 GADD45GIP1 CCM2 BRMS1 SERGEF SMARCAD1 C1orf162 COMMD6 NDUFB1 CHMP2A MYL5 SELENOM RHPN1 MBLAC1 NDUFC2 PIK3R2 NCF4 UBXN4 MED7 NOSIP PIN1 NBDY GSTZ1 FDX2 ITPA STARD3 TP53BP1 UBAP2L TMEM256 KCNK7 GPR137 SIX3 NDUFA2 TMEM203 TMEM141 FRG1 RPS27A FBXO2 RPS14 TMEM86B CBFA2T2 MRPL51 ZDHHC12 FIS1 UQCC2 ACTR1A CLDND2 PSMB7 NDUFB2 UQCC5 LRRC40 SIPA1 FBXW4 NDUFB10 PSMA2 CCDC28B RPL10A NCBP2AS2 ZBTB48 RNASEH2C MGMT ATOX1 RPL39 COX4I1 CHMP1A EXOSC4 UBE2M PWWP2B RPS16 COPS6 AIRIM RFXANK BABAM1 TRPT1 RWDD1 TNFRSF18 CDK10 DGCR6L FOLR2 APRT CASTOR1 HBQ1 RBM10 FNBP4 RPL31 AIF1 USE1 RPL9 UQCR11 ECSIT OTUD3 RPS5 SMIM26 ZNHIT2 EGLN2 RHBDL1 RPS17 NUP153 INAFM1 TRMT61B LAT2 TAPBP ERCC1 PAXX DHX15 ECEL1 MRPL52 ARL6IP4 GATD3 RNASE6 MRPL40 DMTF1 H2AJ CLMB POMT1 GSTO1 UBE2F MRPL55 MANF BBLN VAMP8 GTF3C6 SCT ASPSCR1 FBXO11 TMEM101 NPC2 ARPC3 RPS15 SYMPK RPL38 SPATA24 DUS2 RPL18 NUDT1 HSCB TST FCER1G FKBP2 EDF1 FKBP1A RPS21 SURF2 C1QA BORCS8 HBA2 CCDC159 LMF1 ELOB ESCO1 OXLD1 ATRAID ATP5F1E TIMM9 CLIC1 NDUFB5 ATP5MK DNAJC30 MRPS15 GUK1 NTHL1 EXOSC1 ATP5IF1 SPSB2 PTRHD1 DDX49 ATP5MG MAN1B1 CCDC12 RBM12B RPLP2 CCDC106 RRP7A COX17 PIGU AAMDC VPS28 LY96 HEXD ZNF775 FAM110A RNASET2 ZNF593 MTBP RPS19BP1 METTL26 BRI3 PKN2 STX8 AK1 CLTA NDUFB8 RPL36A TNFSF12 HDAC10 ZNF579 LAMTOR4 UBL5 HCST SCAND1 CUTA LST1 NDUFA7 GFER RPP25L MISFA PSMD13 TNNI3 ATXN2L SERTAD1 HRH3 ZNF609 TMA7 PEBP4 GPSM3 ZNF787 EPS8L2 POLE4 LRRC45 ALKBH3 FRA10AC1 SERPINB6 COX14 ECHS1 COX7A2 RPL36 KIF9 RPL5 NICOL1 AIFM3 DYNLRB1 HAUS7 AP2S1 NHERF2 CD14 TMED3 RSPRY1 INKA1 MGST2 LAMTOR2 BST2 PRRC2B RPL13A C19orf53 RPP30 AKR7A2 DBNL DTNBP1 COMMD1 PPFIA1 CYB5D2 EIF1 FKBP8 TRIR BAX NDUFA1 FOXJ3 HIGD2A GAMT ADAP1 NMRK1 CCS RPL13 STAB1 MRPS2 RPL36AL NDUFS3 UFSP2 MAZ EIF3A CHMP4A PSMC3 OAZ1 SF3B1 RPL24 PDXK C1QB SNAI3 SLC61A1 MZT2A RPL27A ZFTRAF1 RGS10 RPS10 COA8 COX8A ARFRP1 OSGIN1 MSLN SENP3 EDC4 FMC1 ZFAND2B ZGLP1 RNF166 MRPL14 MRPL54 CSKMT NAPRT ATP6V0B METRN NME3 UCN TM7SF2 RPL12 LENG1 RABAC1 SYCE3 MFNG RUSF1 SRRM1 AANAT SYCE1L SELENOH POLR2G XTBD1 RPS9 TXN2 RPL18A POLR2J DDRGK1 RPL29 COMMD3 ARPC4 TMEM258 CABP7 RASSF7 NSMCE1 ZNF771 HLA-E GTF2H2C CFAP410 IMP3 RPS2 AURKAIP1 HS3ST6 SPATA2L SURF1 ISY1 PRMT7 ARID1B TPT1 HES5 RASGRP4 CDC42EP5 PNMA8B FPGS TMEM205 TUBGCP2 JTB RBBP6 VOPP1 IFI27L2 ARPC5L DHRS4L2 DMAP1 SS18L2 PAOX NDUFC1 PQBP1 RENBP XPA PCSK1N RPL23 FAM167B SOHLH1 SELENOW PDPK1 RPS12 TUSC2 TAF10 B3GAT3 F12 GMPPA NANS C20orf204 SSNA1 RPS13 DDT SLC25A10 FAM89B BAD MVB12A SMC3 SFXN4 GZMM NEU4 SLC33A2 ECI1 TMEM52 HAGHL RB1CC1 PTGES2 RNF181 ATP5MF STX5 PPM1N TRAPPC6A LAPTM5 TRRAP PTGDS CNPY3 PUSL1 BLOC1S1 REX1BD ATP5MC1 ZNF444 PRSS33 EEF1G ADGRA1 BLVRA MAFA JMJD4 COPE TAF6 CIMAP1B TPGS1 HES4 UQCRC1 NAA10 SDHAF1 CPLX1 TBL3 LRRC26 VPS4A C1orf54 MPND FGD3 IFT43 ANTKMT BLVRB PIGQ EGFL7 LGALS9 COPS9 SCRN2 MRPL41 AIP UTF1 SLC27A1 ZNF205 HMX1 SIL1 CSPP1 TMSB10 GNG3 ZNF358 RPL22L1 FBXO44 CISD3 FAM174C COX7C LFNG NPDC1 RPS8 PRSS36 SETD5 RPS29 CD68 CHRNA4 TBXAS1 FAM110D H1-2 TCN2 SNRPD2 ORM2 RPL34 MMP24OS RETREG3 TMEM219 ATP5ME ECH1 FKBPL CHMP6 WDR46 MAPK11 NUDT16L1 ELOF1 HOXD3 PPP1R16A TIPE2 SP110 ZNF688 SDF2L1 NDUFB7 MTIF3 RNPEPL1 RPL37A UQCR10 SAC3D1 PMPCA ADNP WDR54 ERP29 C8G SLC66A2 MCRIP2 RNF25 LHPP RPL32 NR2C2 WDR25 VHL IFITM3 FBXW5 CTRB2 FCGRT CARD16 ARSA PHKG2 NFXL1 CCDC85B DPM2 STXBP2 MIEN1 TXNL4A SPAG7 CHCHD5 CEACAM21 FUT5 TSTD2 YTHDC2 LMAN2 CSNK2B COMMD4 BRD2 TP53I13 SDF2 KANSL1 PAXBP1 PSMC5 RASL10A THYN1 CYBC1 EMC3 SIRT6 EMC9 BRK1 ESPN C16orf86 PPCDC JMJD8 CIAO2B OAZ3 ZFR NAA60 CTSD CIAO3 RPL37 ZSCAN29 CTDNEP1 PNKD RILP PSMB3 JOSD2 RPL3 STARD10 ORAI3 PHPT1 GALK1 MSRB2 EIF3G NFKBIE ID1 NBPF15 GOLT1A SMDT1 ALKBH7 APEH RPL21 RPS11 NDUFA11 GPANK1 NUDT18 MRPL24 ATP6V0E1 PEX11G CHID1 ARMC5 WDR13 SSR2 RPLP1 SNU13 C1QTNF12 B4GALT7 GNA15 KRIT1 TFPT SSU72 ATP5F1D NAA38 PIH1D1 WASHC1 ISG15 NDUFAF8 GPS1 RAB4B COX5B MRPL11 PTPN18 RPS20 CRIP2 CYTH4 STAT5A IGFLR1 PARK7 POLL NDUFA13 SDSL PAXIP1 GP9 NDUFAF2 AMDHD2 SQOR CORO7 YBEY TCERG1 HMGCL MRPL27 COPZ2 KBTBD4 PEX16 MRPS21 PMVK ARHGAP4 SDHAF2 NPW CST3 HSPBP1 MON1A SSBP4 ZCCHC8 TRAPPC2L TRPM2 CHCHD1 TIMM13 GRN GABARAP NDUFB11 HPN CHST13 TMEM91 NNMT RPS15A GPX1 SYT5 ATP5PO SLIRP SLC22A31 RBMX2 CCDC61 SSR4 MPST RAB26 CD2BP2 EEF1B2 SF3B5 ANAPC11 GNAT1 TZMP1 TXNRD2 GPX4 ZNF428 VAMP5 MRPL2 RHOG ACSF3 CCDC88B GNB2 ARL16 NBL1 SIGLEC5 GPATCH8 TBCCD1 PMF1 SEM1 PSPN MRPL43 MAP1LC3A FAU CLN3 TNFRSF4 MAD1L1 BTAF1 IFI27L1 ABCA7 RPL7A TEX264 GMFG MIIP ARHGDIB TIMM8B SMIM1 ABHD14A LAMTOR1 CHKB ATP6V0D1 KLHDC3 NOP10 TBC1D22A LSM4 KLHDC4 DPM3 GSTP1 PRAF2 ATP5PD ZDHHC24 REXO4 MYL6B NDUFV1 DPCD ISOC2 HRAS WDR18 EMG1 NOP53 RLF RPL14 STK32C CASP8AP2 TSR3 MPDU1 CATSPER1 ZNRD2 MYL6 RNF40 NDUFV2 ARRDC1 DNPH1 FBXL15 PYCARD PYURF SPEN UBR5 RHOC CHERP MVD FERMT3 SPATA45 BCL7C NFKBIL1 NMRAL1 FAAP20 POLR2L LAGE3 PPAN PDLIM2 NDUFA9 IDUA CDK9 SEC61B JUND MTLN C1orf122 NDUFS5 NDUFS4 COA3 UPK3BL1 ENKD1 ZNF511 PGP TMEM115 BOLA2B U2SURP GNMT MRPL20 LTC4S UBA52 NDUFS8 YJU2 MRPL57 NENF ZNF32 NDUFA3 CYBA RABL6 TRADD ZNF581 RPL19 TBC1D14 PDE9A RPL8 GPATCH3 CATIP DYNC2I2 TMEM222 NCOA6 DENND6B BAG1 DCXR HCFC1R1 ETFB PSTPIP1 BATF IFTAP RTP5 MCAT EIF3K ASGR2 CDK2AP2 ZNHIT1 MICOS13 PPIE ZNF784 EXD3 DNAJB2 TYROBP CD33 SIGIRR UCHL3 CRLF1 ATP5MC2 LSM2 COMTD1 RPL27 ECSCR PSMB6 INTS3 GPT TSPAN4 D2HGDH SLC27A5 FAM234A SNRPA ZACN SRSF10 SLC43A1 SPRN PARL CRELD2 SYNGR2 FARS2 ATP5MJ RPSA IZUMO4 MCRIP1 EVA1B COX6B1 GNPTG DNAAF10 RPL11 ERGIC3 NKX6-2 PRR13 RPS19 PPP4C CLPP NINJ1 NPM3 EIF4E2 TAF2 RPL26 SERF2 ZNF394 LCMT1 SAT2 NUDT14 GYPC MLST8 LSM7 MED27 TMC6 IL3RA MRPL28 NUCB1 UQCRB POM121 MICOS10 NAT14 DNAJC17 SRA1 B3GALT4 ABHD14B CLTB SWI5 CD81 AKR1A1 UNC93B1 ARL3 UBAC2 RFNG NEDD8 UBXN6 CUEDC2 TMEM134 RPS28 SMIM7 ZNF384 IFITM2 UQCRQ CALY TSPO TCF25 MT3 FASTK CYB561D2 TSSC4 UROS CLDN5 PPP1R7 SULT1A2 ZNF524 TMEM160 ROMO1 B3GALT6 PRR5 IGFBP4 WDR83 MRPL12 NDUFA8 PSMB1 MAP2K2 AGPAT2 NT5C LY86 DPP7 RPS26 RNASE1 CCDC124 POP5 MRPS34 DHX9 MAP4K3 CHCHD10 PET100 RABGGTA S100A13 UBXN1 UBALD2 IFI35 DNAJC4 FUOM SLX9 RPL35A LRRC23

Column: CAM4-9-7018-s007.xlsx-Table_S14-Table_S14_DEGs_between_low-_and_high-risk_score
Caption: The demographic data of TCGA sarcoma patients are summarized in Table **S1**  Table S1‐S15  Click here for additional data file
Genes (363): SI GJB6 MYL7 GAS2 DUXA SOX1 MARCO EPCAM LYPD2 OR2Y1 NKX2-6 OVOL2 CKM PHOX2B NR5A1 GLT6D1 TPSAB1 CLDN9 ELF3 GABRA4 NANOGNB CLC CTNND2 ODAM KRT37 BNIPL IL17C FGL1 PPP1R3A PTGDS CLDN19 RBP2 PYY GRM3 CLRN1 MSMB PNMA6E MAS1L DCC HTN1 KRT34 MC2R MUC21 CR2 OR4A16 ASB15 PIWIL3 FABP2 LEFTY1 FAM47C TMEM207 GALP CACNG3 HTN3 GNAT3 OR6C74 FAM9C ELSPBP1 SCGB1A1 TRPM1 SUCNR1 IGFL1 TPTE SFTPA2 APOBEC2 PRB4 RAX LUZP4 FCRL1 PPP1R17 FMR1NB CIDEC FOXI1 TEX13A HS3ST4 TAC1 DDN COX6A2 TNNI3 KRT33B TNP1 IDI2 FOXR2 ISX CWH43 ID1 ENTHD1 LRRC30 TRIM40 BRS3 AADAC KLK14 PLA2G4F PPY SLC5A8 RFPL1 TMPRSS11A PRSS2 ITGB6 MYMK TNNI1 LCE1C SACK1B CYP24A1 LIPF CHGB GKN1 MYRFL B3GNT6 OR10P1 CLDN3 IHH RERGL SNCB DBX1 PAH XAGE3 VSIG1 CCDC172 TDRD12 CMA1 CST6 TNNC1 SMR3B KRT77 TAC3 NCAN HBE1 OR4D10 ERVFRD-1 CST1 MYADML2 MYL2 VHLL ALK SALL3 APOA4 ARHGAP36 OR6C3 GCG CDH9 RNF223 VGF TFF1 GABRA6 NCR2 PAX5 GPBAR1 PRR15L SERPINA4 CTSG LGALS7 DCAF4L2 SAA1 DCAF8L1 LIN28B FABP7 MMP12 CSRP3 TMEM125 MYBPC1 C7orf33 SPINK1 KRT1 TUBA3C TRARG1 NRAP FAM3D ABCC12 TPH2 AP1M2 TTYH1 AGTR2 XIRP2 PI3 CFC1 ANKRD34C RHBG SLC4A1 ALLC FFAR1 FTHL17 HAND1 ADGB HTR1A RHOXF2B FGFBP1 CALML5 ALPI C1orf105 UGT2B15 TMEM61 TBR1 DNAH8 NPPB IL1RAPL1 SLC7A14 AKAIN1 CLDN18 MYL1 TECTB TSPAN8 RD3L FCAMR ANXA10 ADH7 SPMAP2 MPZ UPK3A MUC5AC CPA3 SPATA31A1 PTCHD3 ACOT6 SLC34A2 PMP2 MUC6 MYH2 FAM135B CALB1 AGR2 GABRA1 BARHL1 CTSE CT47B1 AWAT1 PCP4L1 KRT71 ARX PRLH IGDCC3 SFTPB FAM9A MYH7 ALOX15 DPPA3 COX7B2 NETO1 PRB1 CT45A1 PGA3 DCD ADAD1 AGR3 CD177 WNT16 SLC32A1 IFITM5 GPR22 TYRP1 SPRR2B ADGRG4 MAGEB16 BARX2 KRTAP13-4 SMCP KRT74 GMNC DUSP29 FA2H MYL11 PIGR KRT27 PRB2 GUCA1A OTOL1 MYOZ1 MYOT IGSF23 ATP4A H2AB1 SLC26A3 CXCL17 C6orf15 PRLHR CGB5 C1orf210 GKN2 SYT4 FRG2 LY6D ITIH2 CRP ZSCAN10 RAB25 P2RX2 ITLN1 TMEM238L LMOD2 ESRP2 NPPC NLRP11 FABP1 MUCL3 RBBP8NL CPNE6 IRS4 TGM3 DEFB1 KLK5 MUC17 SFTPA1 CSH1 KRT78 MUCL1 NLRP10 CACNA1S ADGRG7 MC4R AMPD1 PSCA AMHR2 SLC45A2 CCKBR PRSS1 KRT72 SERPINB7 CSMD3 PRH2 TFF2 TYR TCAP RPL3L CSF3 NEB SOX14 OVOL3 FEZF2 PRB3 CLEC2A KDF1 AADACL2 PGC PNMA5 ARL14 DMBT1 CRH SPX KRT25 MAGEA10 S100P HELT PNMA6F OR4N2 STATH CCDC63 TGIF2LX HOXD12 ATP2A1 UCN3 OR7D4 TNNT2 PRAC1 BPIFB2 KRT35 PAGE2B TRIM43B NMRK2 OTOR MAG RGR TTN MB
